Paper: PMC9808373
Gene lists read by software from the paper's tables and supplementary files (Rummagene). Names were converted to human gene symbols, whatever the organism studied; row order is not kept.

Column: mcr-22-0163_supplementary_data_2_suppsd2.xlsx-XG_vs_Non-XG_differential-Symbol
Caption: Differentially expressed proteins and pathways analyses  Click here for additional data file
Genes (193): ACAA2, COXFA4, DPYSL2, MPHOSPH10, PRKAR2A, DNAJB4, DPY30, SEC22B, RBM8A, ALOX15B, ACADM, TFRC, ERGIC1, ANXA5, TNS1, PURA, VPS26A, SNX1, CD81, RUFY1, NAT10, FEN1, AP3B1, CANX, MRTO4, NUP155, MLF2, SYNCRIP, HINT3, HBS1L, THOC3, SNX2, SLC2A1, SAE1, EMG1, ATP5PO, ATXN10, EHD4, COX6A1, SSRP1, HAT1, MPV17, MCM7, NASP, LMO7, SF3B3, AP3M1, NME1, SORBS2, CAPG, MSH2, CAD, LMAN2, HP1BP3, UFM1, FBP1, COX4I1, VAMP2, TMEM205, DLAT, ADISSP, RFC2, VARS1, WDR75, APOOL, COX6C, SLC16A1, SFXN3, ACAT1, MSH6, PRMT1, VIM, RFC5, AHSA1, SQOR, RRM1, SLC25A4, FAHD1, MBD3, DDX21, TST, CHERP, S100A4, AP2A2, TOR1AIP1, SUCLG1, HSPA4L, PCNA, ATP5PB, PDHB, NUMB, LGALS3, RSL1D1, SEC23B, SRSF9, NUP93, HNRNPM, NSF, KPNA2, SNX6, CSRP1, ABHD14B, PIH1D1, NOP2, NSDHL, XPOT, COG8, MGST3, NOL11, ATP5MF, PRKCA, ARFGAP3, ACOT7, PABPC1, ANXA11, CPM, SEC23IP, MCM5, CHD4, AIFM1, GATC, NCAPH, NSUN2, PHF6, MPC1, LMNA, CORO1B, ATP6AP2, CRIP2, SNAPIN, CSE1L, ACO2, RUVBL2, GCDH, COX5B, ANXA4, TPD52, ALG2, RPL22, CYB5R1, SERPINB6, FSCN1, SMC2, GNAQ, PPIH, ERCC6L, ITIH2, MGAT1, FXR1, EVL, LPP, PRKDC, MYO1C, HSPBP1, SUPT6H, RNF20, ATP13A1, PCCB, STX7, RAB14, MECP2, FIS1, CAPNS2, ANXA6, ABCB10, TMT1A, DDX27, ACO1, FAM120A, UTRN, SCCPDH, VRK1, SLC7A5, RDX, ADNP, DPP7, CAPN2, MCM2, MCM4, NIPSNAP3A, PRPF19, ASAH1, CUL1, COX7A2L, CCT4, MT-ATP6, PARP4, AP3D1, MT-CO2, HSP90AB1, SLC3A2, COX5A, SF3B6

Column: mcr-22-0163_supplementary_data_2_suppsd2.xlsx-H226_In_vitro_differential-Symbol
Caption: Differentially expressed proteins and pathways analyses  Click here for additional data file
Genes (180): COBLL1, FLNA, COL5A1, EML2, PML, ATP1B3, DHCR7, CNOT12, COL4A2, HERC6, CSE1L, HLA-A, SLC25A6, PRKDC, EEF2, KRT5, HARS1, MYO1B, TAP2, CSDE1, SDC1, ASMTL, ITGB4, MCM4, DPYSL2, KIF23, RRM1, ASS1, SPAG9, RIPOR1, TNIK, SYNPO2L, RAB27A, ISG15, BST2, HLA-B, OAS3, ICAM1, SLPI, SPARC, CEMIP, PKP4, MRPL12, HDLBP, CCDC80, MYH10, ACO2, KIF4A, LAP3, CIRBP, SAMHD1, TPP2, TAGLN, PSME2, EIF5, GDF15, PHGDH, MCM7, PRKAR1A, CARHSP1, PLXDC2, IFI16, COX7A2L, OASL, DTX3L, DHCR24, RACGAP1, CLTC, LOX, KRT19, SAMD9, DARS1, EPG5, ACO1, SLC25A22, LAMA5, IFIT3, PRKCA, COL12A1, SP100, CNN2, FLNB, HEG1, ALDH5A1, PNPT1, PSAT1, MVP, LSS, LTA4H, VCL, CCAR2, QNG1, IFIT1, ETFB, PRSS23, USO1, MAP1B, FEN1, PKP2, GLG1, GFPT2, GYS1, LPP, PRPS1, PARP14, REXO2, AACS, EHD1, ANXA4, HNRNPA0, SAMD9L, CALB2, ARHGAP17, DUSP3, GOT2, NT5C3A, TLN1, APLP2, SERPINB1, PI3, MYD88, PRPF8, CPA4, PRPF6, RPA1, SQSTM1, LDLR, NDUFS1, IFIH1, PHPT1, ARHGEF26, LGALS1, HELZ2, IFIT2, HSPB8, SMAD3, PARP1, ASNS, CAPN2, TRIM58, COL4A1, UPK3B, APMAP, GOLGB1, PPIF, LIFR, ALDH1A3, CYBRD1, KPNA2, THBS3, NUP155, TOR1AIP1, FZD1, TFRC, CRB2, REEP5, TXNDC17, COTL1, SGPL1, CAP1, MX1, OAS2, EIF2AK2, ADAR, PTPRF, RIGI, LOXL2, STING1, CAPZA2, TM9SF4, B2M, MELTF, UGP2, TAP1, MX2, IDH3A, SEMA3C, STAT1, CLIC4, ATP1A1

Column: mcr-22-0163_supplementary_data_2_suppsd2.xlsx-H226_in_vivo_differential-Symbol
Caption: Differentially expressed proteins and pathways analyses  Click here for additional data file
Genes (1083): SAMM50, WASF2, ZFAND2B, SDCBP, MEGF6, ARPC3, DNPEP, CBX1, GGA1, ARPC5L, ESYT1, RASA1, TXN, PNPT1, IQGAP2, SYNGR2, ICAM1, AP2S1, ALDH9A1, PLP2, PRRC2C, CTSG, LRRFIP1, ZNF207, SAFB2, COG1, CD38, H1-5, COL6A2, RPS25, UBFD1, ARHGAP18, LRRFIP2, TIPE2, MAN2B1, EPS8, NDUFA5, SMARCB1, LAMC1, ITPA, ACIN1, FAM32A, ACBD3, VPS13C, RBM17, SP1, APOA2, TIAL1, PPIL3, PREPL, IRF3, ARF4, GATAD2B, WAS, CCAR2, ADSS2, KHSRP, PGRMC2, PLEK, UBE2L3, STAT5B, CAMP, UBE2G1, CSF1R, PDHB, ARF5, SH3BGRL, G3BP1, SMC2, FEN1, SRP14, CLPTM1L, SERPINA1, ADK, CRELD1, PRPS1L1, COPB2, SET, SHFL, SYT17, THBS3, RUFY3, TBC1D17, FN3K, PCYOX1, TECR, SEC61A1, GNG2, UFM1, PAXX, IPO5, DCXR, ARL6IP5, APOA1, PCYT1A, BCL2L13, PSAP, PALS1, FSCN1, AZGP1, CGGBP1, GPATCH8, CNBP, LAMP1, PSMA5, ARIH2, AP1G1, MRRF, SUPT5H, ZMAT2, MID1, DHRS7B, LTBP3, ATP1B3, NOL7, ZYX, COPA, SLC25A12, WBP11, DPH5, TPD52L2, APEH, MYH10, GMFB, SLC39A7, LGALS3, CLINT1, RCC2, CISD1, BLMH, DNM1, PPIC, ARAF, ZC3HAV1L, SFRP1, TUBGCP2, MPEG1, ARHGEF18, ABCC1, ATL2, API5, DBNL, ARHGAP25, NXN, GIMAP4, VKORC1L1, LOXL1, CEMIP2, CPSF6, SNX17, SPG21, EIF2AK2, EFHD2, THOP1, CAPZB, TMEM65, CLTCL1, KIF5C, ZC3H18, PDK2, LRRC59, FNDC3B, APOA4, IDH2, PCNP, MOV10, NPL, SEPTIN5, EIF4B, PLSCR1, TMED2, EVL, MGAT1, EIF3H, PARL, NID2, CDV3, ZC3H4, MPZL1, DPYSL2, CD14, H6PD, SNRPD2, S100A9, TMA7, SF3B4, PLD4, SRSF4, SCD5, IK, VWA1, CAPRIN1, PFDN6, INTS12, AKR1B10, NME3, BCL10, LTBP2, ETHE1, JSRP1, DHRS4, ISCU, DRAP1, UPK1B, FBXO2, CAP1, BID, CASP8, EIF5A, PPIG, COMMD5, MEPCE, LYZ, DHCR7, PARVG, ESYT2, BAZ1B, CPNE3, TMCO1, UBE2Z, SCAMP1, OSBP, PRPS2, TM9SF4, RPS21, CHMP5, EML2, SRSF7, EFEMP1, ISYNA1, DIAPH1, OXSR1, CASP6, PEAK1, EPPK1, LPXN, DDB2, POFUT2, DOCK5, CCNY, NSRP1, AP2M1, SNRPF, ARL8B, ABCA1, CFI, SCARF1, DECR1, OSMR, TCERG1, HLA-A, AGA, PDLIM5, HNRNPK, HLA-G, PDLIM1, POLD1, GFM1, DST, AP2A1, RPS12, LAP3, NFKBIE, RUFY1, PPP1R18, SARM1, HINT2, HNRNPUL2, SURF6, CMPK1, CHERP, DCTD, RPS19, DPF2, ECI2, IFI35, RNF114, GPKOW, DYNC1H1, SRRT, GADD45GIP1, SSR1, HEATR5A, CUTA, NDUFA8, DNAJC3, SULF1, KNG1, PPL, ACSL3, ARPC5, ITGAX, LSM6, PLOD3, ATP2A2, FGGY, C1orf174, NRBF2, CD200, BCKDHB, ARHGAP21, CPPED1, BCLAF1, CAB39, HIC2, COL5A3, AKAP8L, PPT1, NIPSNAP1, RGS10, HMGA1, PYCARD, MLEC, TMED5, ACTR10, NCF1, ATP5F1A, PHKG1, HYI, IST1, TXNDC12, PLGRKT, NDUFA10, NAA10, EEA1, DYNC1LI2, MX1, ITIH2, ITSN2, PDE4DIP, DDA1, DPAGT1, EIF3L, TSN, GTF2F2, KLF16, DDOST, SLC43A3, SNX6, FIZ1, EHD4, STIM1, HLA-C, NUDCD1, SLC25A1, TRIM21, SEC16A, SAP18, UTP14A, LTN1, COL4A2, SLC12A4, PRDX2, FARP1, RTN4, NIBAN2, ALDH1A3, SPTA1, ILK, TMEM43, SLC27A1, MRPL53, HADH, LRPPRC, CTSD, RBM3, HADHA, PSMD3, GNAI1, FTH1, FBXL20, UBE2N, LCN2, SRSF9, TRAPPC5, ABHD10, THBS2, CLIC3, SERPINE1, AXL, XAF1, ENPP7, NUP62, POLE3, EPHX1, CDC37, LACC1, ATP5PO, SERBP1, SMAD4, SUB1, MDK, USP19, DBT, RPAP3, CYFIP2, VSIR, SRSF1, STK17B, GNA13, BCAT1, SNX12, CTSB, TENM2, FUBP1, PFDN5, VTN, PLEKHO1, RPL17-C18orf32, GTF2F1, IDI1, PECAM1, UGGT2, EEF1A2, STUB1, SEC24B, CD44, RAB4B, PTK2, AP1M1, COPS8, AHSA1, SEC23IP, CPXM1, BRD2, RRAS, SSU72, RPN1, GLA, HNRNPA3, LUC7L2, FCGR2B, YIPF5, AMPD2, TDP2, TSTD1, NDUFV2, NCOA7, ANO6, RHOT1, DEK, NPM1, PTGES, TMPO, MRPL40, NSD1, PRKAR2A, ANXA3, ANXA7, SSR3, ATP6V0D1, NT5DC2, SF1, NDUFS4, PRKCSH, FTL, NDUFS6, CFH, PPP6R1, GRHPR, DNAJC7, ITGB1, DOCK8, ARPC1A, ADAMTSL1, TUBA4A, CUL5, TDRD6, DAG1, TNFRSF6B, GRPEL1, CCDC86, PSMA7, ACAT2, LMNB1, FLOT2, ERC1, ERLIN2, APIP, WARS1, ARFIP1, PFN1, PLG, MSI2, ALDH2, LAMB1, SLC25A20, THY1, EPRS1, F12, CCDC81, MYO1B, EDF1, RALA, SH3PXD2B, VPS26A, AKR7A2, PRXL2A, P4HA1, RER1, MTCH1, LSP1, APOH, SERPINC1, RNPS1, MIX23, PTPN23, SEC24D, OSBPL9, RBBP6, NNT, PLEC, MGST3, BROX, KHDRBS1, EIF4H, PXDN, PHLDB2, AFAP1, CYRIA, TCOF1, MICAL2, ANG, COL18A1, SCRN1, GRN, TXLNA, GNA11, SERPINA3, TTC9, BRD4, SELENOH, PNP, TM9SF2, HGS, EIF1AY, WASHC4, CBX3, NDUFA7, TRIR, SLC25A4, GSDME, LACTB, MAT2B, ATF1, FASN, CRIM1, F10, HNRNPA2B1, HMGCL, ARL6IP4, PSPH, ARHGEF7, RAB5B, CGN, ADAM17, MACROH2A2, CEP170, TRAPPC4, DHX38, COLGALT1, PRPF40A, KMT2C, ADAM9, AKAP8, RPL21, SACM1L, TIMM10B, PYGL, LUC7L3, DENR, ESAM, VASP, PNKP, ECHS1, WIPF2, DNAJC2, CSTF2, KPNA3, SLC25A3, PTCD3, CALR, PSIP1, HSD17B12, UBE2D2, LANCL1, SPTLC2, EBNA1BP2, RAF1, CARD11, ELMOD2, HERC6, IL16, ITIH4, WDR11, CP, PPM1F, CBR3, VAC14, ZMPSTE24, SLC25A24, CAPS, ATP5F1B, FLOT1, DENND4C, SNCG, MAP3K21, HPRT1, HNRNPDL, IFNGR1, GC, MICAL1, PCYT2, RBMX2, FNBP1, RPS10-NUDT3, LSM2, ABAT, TBCEL, ERGIC2, ANKEF1, EIF3F, SORD, SRSF11, CKAP4, TTR, SLC25A6, RRAGC, ERGIC1, SERPINH1, INPP5F, FCGR2A, ATXN2L, METAP2, SPART, RNASEL, POLR2A, RBMX, NUP153, SRI, LRRC1, ATP5F1C, GSDMD, NDUFS8, HSPA4L, SLC27A4, RPN2, ABCD3, CLPTM1, RBBP7, TXNRD1, NOP16, ATPAF1, ARL8A, HNRNPD, ATOX1, PSTPIP1, SLC16A1, ACACA, MFAP2, LGMN, CD55, DNTTIP2, CRYZL1, TMEM132A, PSMD9, EEF1B2, HOMER3, EMC1, TCEA1, UTP3, SPON1, HSDL2, CASP4, GNAI2, GSN, BCAS2, ANTXR1, SFXN3, NAMPT, TWF2, PTRHD1, IFITM3, SQOR, SAFB, TMED10, RRP15, NDUFS2, ACAP2, SERPINF2, ATP5PB, UBE3A, SNW1, GATAD2A, MFF, GALNS, UGP2, TBC1D2B, SLC43A2, NCBP3, ANXA1, UMPS, BSG, HMGB2, PNMA2, SERPINB9, ECPAS, CHMP1A, ALDH3A2, PPA2, HNRNPAB, ABLIM2, BIN2, LTA4H, GSTO1, BTF3L4, ARL3, TBC1D9B, HSPB1, SLC9A7, HLA-B, IMPA1, TXNL4A, CAD, FGB, RBM8A, NUDT5, SYNE1, GLS, PKM, GSTM3, TYMP, CNOT11, LGALS3BP, PAF1, SLC25A11, PGM3, HK3, SERPINB8, THRAP3, MICOS13, FERMT3, HUWE1, OGFR, UBE2L6, TMED3, YTHDF2, SPAG9, CCDC124, PSMB2, PTGFRN, ACOT9, C6orf132, CLU, VPS35, MVK, TNFAIP2, CNOT12, CATSPERG, SAMHD1, RTN1, SGSH, PRDX5, RBBP4, F13B, BAX, SH3KBP1, PRG2, NUCLEOLIN, TBXAS1, RPLP1, HNRNPF, SNRPB2, DDX1, FIP1L1, OPLAH, IGFBP3, GNPDA1, RPS28, CPB2, AIP, RPL31, PTS, RFTN1, SEMA7A, RYBP, RAP1A, LRG1, MAP1B, TSG101, SLIT3, NAXE, UBQLN1, AKAP10, CSNK1E, ATP6V0A1, PDIA3, SMNDC1, IFT25, CFL1, APOB, VBP1, DPM1, UBXN6, MANF, LSM1, TMEM205, YBX1, ATP13A1, TPI1, RBMS1, YWHAE, TGFB2, SNAP29, DAZAP1, MSR1, HSPG2, TGFBI, OSTC, NFKB1, MT-CO1, IL18, CANX, LSM4, AKT2, RAB10, AGAP3, ALDH1A2, TRAPPC2L, LLPH, PDE5A, CCDC12, ARHGDIB, DHRS1, FKBP3, SMAD3, IMPACT, TIMCC, SNRNP70, PSME1, KRI1, WDR43, FETUB, AP1S1, STT3A, SRSF2, MRPS16, SEC23A, TACC3, UQCR10, SYAP1, TMA16, SRP19, TRUB1, ACO2, PRRC2A, MT-ATP6, BST2, PCCA, MRPL12, ERMP1, WTAP, SRC, LASP1, PPP1R12A, TGM2, PSMB1, NDUFAF2, PML, MST1R, TUBB2A, PLSCR3, ABRACL, ABI1, RBM47, MYO1D, MOB1A, SOD2, SERPINA10, AGRN, CRKL, MSN, PFKL, TFAM, PGM2L1, VAPB, HCLS1, TM7SF2, UBA7, HACL2, DDAH1, GNAQ, UPK3B, SRPRA, VPS35L, ATP1B1, HNRNPA0, CWC15, MMP2, GOLGB1, PCNA, GYS1, ZNF22, USP9X, TRIM3, SNX14, ATXN2, ATP6V1G1, AK2, OGDH, SCCPDH, VDAC1, STIP1, RPS15, HFE, ATM, YWHAZ, FGG, GMFG, LIMCH1, UQCRC2, SLC33A1, SPP2, PACSIN2, TPT1, FGA, MAP7D1, SELENOP, MATN2, ECM1, HDGFL2, ARHGAP17, TUBA1A, SRGAP2, GCC2, PHF5A, ZC3H13, PSMC6, CD2AP, MCM4, GBP1, TPPP, FBN1, PSMD11, PSMA6, ATP6V1A, YBX3, RAB11A, GPLD1, NSFL1C, ACOT13, FUS, IGFBP7, PDHA1, RTF2, MMUT, CD93, ENTPD1, S100A11, UBE2V2, TACC1, ISOC2, BTF3, ZNF773, IFIT5, EIF6, MYO1C, ANKFY1, NUP43, SLC4A2, NDUFB1, TPP2, HSPE1, DNAJC8, NIFK, BOD1L1, COL1A2, NFKB2, SF3B2, TLN1, CARD9, ADPGK, IQGAP1, PRKAB1, HSPA5, PSME3, SAA2-SAA4, AHSG, MCAM, SSBP1, TTC39C, AFG3L2, COTL1, CRK, GIT1, YTHDC2, AGTRAP, GPSM1, THSD4, GATD1, FZD1, GGT5, H2AX, SLC39A11, IFNLR1, ANXA4, PIK3R2, UPP1, EIF1AD, BIRC6, PRPF8, STK10, SNTB2, ADA, ALDH6A1, GALNT16, UQCRFS1, AHCY, ACLY, CARHSP1, FLNC, F2, NFIC, DHX29, LYVE1, DERL1, VAMP3, PQBP1, ABHD14A-ACY1, SASH3, SNRPA1, GLIPR2, SELENBP1, SRSF3, CASP3, C9, H2BC13, CZIB, PALLD, SRSF10, NUDT16, SYNE2, CMPK2, UQCRC1, DCAKD, VCL, FN3KRP, GRIPAP1, RDH13, CRABP1, COX6A2, EMD, FYB1, CST3, ARK2N, PLA2G7, TGFB1, UBXN1, USF3, DHRS7, SLC35B2, EZR, GPRC5A, C3, MTCH2, GPX4, IPO13, TGOLN2, PFDN2, ATP5MG, HSPE1-MOB4, SHC1, PHF14, SRSF6, MYOF, PNN, ALDH5A1, IMMT, FBLN1, MTIF2, CROCC, FRMPD1, MYO1E

Column: mcr-22-0163_supplementary_data_2_suppsd2.xlsx-FeS-related_proteins_annotated-Gene; mcr-22-0163_supplementary_data_1_suppsd1.xlsx-FeS-related_proteins_annotated-Gene
Caption: Differentially expressed proteins and pathways analyses  Click here for additional data file
Genes (71): POLE, CISD1, NUBP2, UQCRFS1, GRPEL1, POLA1, ETFDH, FXN, UNG, PRIM2, HSCB, HSPA9, CISD2, NUBP1, NDOR1, IREB2, CIAO3, NDUFS2, CIAPIN1, IBA57, GFER, DDX11, POLD1, ISCU, CIAO2B, ABCE1, NDUFS8, CISD3, RTEL1, CIAO2A, ACO1, RSAD2, GRPEL2, PPAT, NTHL1, CIAO1, NARF, LIPA, GLRX5, SDHB, ACO2, NFU1, ABAT, SLC25A28, REV3L, RPS3, NDUFS7, NDUFV2, FDX1, ABCB7, BOLA3, NUBPL, LYRM4, ISCA2, MMS19, NDUFV1, ISCA1, NFS1, ELP3, NDUFS1, FECH, BRIP1, DPH2, GLRX3, ERCC2, FDX2, TYW1, XDH, DPYD, DNA2, FDXR
